Paper: PMC10953581
Gene lists read by software from the paper's tables and supplementary files (Rummagene). Names were converted to human gene symbols, whatever the organism studied; row order is not kept.

Column: ADVS-11-2305260-s004.xlsx-K_vs_C_DEGs-Unnamed_3; ADVS-11-2305260-s004.xlsx-K_vs_C_DEGs-Unnamed_7
Genes (513): AARS1 AASS ABCA1 ABCA12 ABCC3 ABI3BP ABTB1 ABTB3 ACCSL ACTA2 ADAM9 ADAMTS10 ADAMTS6 ADARB2 ADM2 ADORA2A AFAP1L2 ALDH1L2 ALDOA ALPK3 ANGPT2 ANK1 ANKAR ANKRD29 AQP3 ARC ARHGAP24 ARHGAP25 ARHGAP26 ARHGAP27 ARHGAP9 ARHGEF15 ARMH4 ARSD ART4 ASNS ASPG ASS1 ASTN2 ATF3 ATF4 ATP9A BCL3 BDKRB2 BDNF BEND6 BEST1 BEX2 BHLHE40 BHLHE41 BLK BMF BMPR1B BNIP3L BOC BRINP1 BSPRY C1QL1 C1QTNF3 C1R C1orf226 C3orf52 C4orf50 C5AR2 CACNA1D CACNB2 CADPS CALCB CALCOCO1 CAMK2B CAPN13 CARD9 CARS1 CARTPT CASS4 CASTOR1 CBFA2T3 CBLN1 CBX7 CCDC177 CCDC28A CCN1 CD14 CD44 CD7 CDC20 CDC42EP1 CDH15 CDH20 CDK15 CDKN1A CDKN3 CEBPB CFAP44 CFAP69 CFAP77 CFAP92 CGNL1 CHAC1 CHGB CHRFAM7A CHST7 CIMAP1B CLEC18B CLIP3 CLMN CLSTN2 CMPK2 CMTM8 CNTN1 CNTNAP4 COBLL1 COL23A1 COL9A1 COQ8A CORIN COX4I2 CPED1 CPNE9 CRB2 CREB3L4 CREBRF CSRNP1 CTH CTSF CTSV CYP11A1 DBH DCN DDB2 DDC DDIT3 DDIT4 DEPTOR DGKG DGKI DIABLO DLG2 DMD DPT DPYSL3 DRAM1 ECE2 ECEL1 EDA2R EFNB2 EIF2S2 EIF3C EIF4EBP1 EIF5A2 ELL3 ENPP2 EPAS1 EPCAM EPHA2 EPRS1 ERO1B ESRP1 ESRP2 EVX2 EXOSC8 EYA4 F3 FAIM2 FAM156B FAM174B FAM216B FAM241A FAM24B FBN1 FBXL20 FBXL22 FBXO25 FBXO32 FGF1 FGF7 FLRT1 FOSL1 FOSL2 FOXI3 FOXO1 FOXO4 FOXR2 FRAT1 FRAT2 FREM1 FRMD4A FSIP1 FUT3 FUT9 FZD7 GADD45A GALNT18 GBX2 GCAT GCSAM GDF10 GDF15 GFRA3 GLI2 GLP1R GNB1L GNG3 GOT1 GPER1 GPHRB GPNMB GPR146 GPR68 GPRC5C GPT2 GRAMD1B GRB14 GRM3 HAX1 HBEGF HBP1 HECA HES1 HIF3A HLF HMCN2 HMX2 HOGA1 HS3ST2 HSPA1L IARS1 ICA1 IDNK IER3 IFRD1 IGFBP3 IGSF1 IKBKG IL11 IL12A IL17RE IL20RA IL3RA IMPDH2 INHBA INHBE INPP4B INPP5D INSC INSR IQSEC3 ITGA4 ITGB5 JAKMIP3 JDP2 JMY JUN KCNB1 KCND1 KCNH1 KCNJ11 KCNJ3 KCNMB2 KIF1A KIT KIZ KLHL24 KRT80 LAMA3 LAMB3 LAMP3 LGALS9 LIF LINGO4 LMNTD2 LMO2 LMO4 LOX LPAR3 LRP4 LRRN3 LTBP1 LYPD1 MAP2K6 MAP3K5 MEGF9 MEST MGAT4C MID1IP1 MMP15 MSS51 MTHFD1L MTHFD2 MTURN MXD1 MYCL MYCN MYH15 MYORG MYOZ1 MYT1 N4BP2L1 NABP1 NANOS1 NARS1 NATD1 NCAM2 NCCRP1 NDRG1 NDRG2 NDRG4 NDUFV2 NEDD9 NELL2 NEURL1 NIBAN1 NKX3-2 NLGN3 NLRC5 NMU NOTCH1 NPAS3 NPY NQO1 NRP1 NT5C1A NTM NUAK1 NUAK2 NXPH4 NYAP2 ODAM OLFML1 OPCML OR10AC1 OSBPL10 OSBPL6 OSGIN1 OTUD1 PALMD PBLD PBXIP1 PCDHGC4 PCK2 PDCD4 PDE7B PDGFRA PDZD2 PDZRN3 PHACTR3 PHGDH PHLDA3 PI15 PINK1 PIR PLA2G6 PLCL1 PLEKHA7 PLEKHM3 PMAIP1 PNMT PNRC1 POU2F2 PPP1R16B PRICKLE1 PRLHR PRNP PRSS53 PRSS56 PSAT1 PSPH PTGFR PTGR1 PVRIG PXDNL PYCR1 PYGL RAB27B RAB40B RABEPK RAG2 RASSF5 RBP3 RCBTB2 RCN1 REM2 REPS2 RGPD5 RGS10 RGS4 RGS8 RGS9BP RHD RHEBL1 RIMS3 RIPOR3 RPS6KA5 RTN4R RXFP2 RYR3 SAMD11 SAMD15 SCGN SCML4 SCUBE1 SELENBP1 SEMA3D SEMA6A SEMA6C SEMA6D SERPINE1 SERPINF1 SERPING1 SESN2 SFRP1 SFRP5 SGSM1 SHMT2 SIX2 SLC12A3 SLC12A6 SLC16A12 SLC18A1 SLC1A4 SLC1A5 SLC24A2 SLC25A34 SLC3A2 SLC44A5 SLC45A2 SLC48A1 SLC5A9 SLC6A9 SLC7A1 SLC7A11 SLC7A5 SLCO1A2 SLCO2B1 SLITRK5 SMN1 SNAP25 SNED1 SNX31 SORBS1 SPATA46 SPDYE5 SPOCK1 SRPX SSC4D STC2 STXBP5 SUPT20HL2 SV2C SYT2 SYT5 TAF4B TANC2 TARS1 TBX4 TCERG1L TCP11L2 TECTA TEF TGFB3 TGM2 TIMM44 TLN2 TM7SF2 TMEM100 TMEM163 TMEM267 TMEM52 TMEM74B TMEM86A TMOD1 TNFRSF10B TNFRSF12A TNR TRIB3 TRIL TSHZ2 TSPAN18 TSPAN19 TTLL2 UBALD1 UBALD2 UBE2QL1 UBE2S ULBP1 UTRN VAT1L VEPH1 VIP VLDLR VSIR VSNL1 VSTM2L VWA5A VWA5B2 WARS1 WDR45 WDR48 WNT6 WNT9A XYLT1 YARS1 YPEL2 YPEL3 YPEL4 ZBTB7C ZNF467 ZNF474 ZNF674 ZNF695 ZNF704 ZNF726 ZSWIM4

Column: ADVS-11-2305260-s004.xlsx-K_vs_C_DEG_down-Unnamed_3; ADVS-11-2305260-s004.xlsx-K_vs_C_DEG_down-Unnamed_7
Genes (316): AASS ABCA1 ABCA12 ABI3BP ABTB1 ABTB3 ACCSL ADAMTS10 ADAMTS6 ADARB2 ADORA2A AFAP1L2 ALPK3 ANGPT2 ANK1 ANKRD29 ARHGAP24 ARHGAP25 ARHGAP26 ARHGAP27 ARHGEF15 ARMH4 ARSD ART4 ASPG ASTN2 ATP9A BDNF BEX2 BLK BMF BMPR1B BNIP3L BOC BRINP1 C1QL1 C1QTNF3 C1R C1orf226 C4orf50 C5AR2 CACNA1D CACNB2 CADPS CALCOCO1 CAMK2B CAPN13 CARTPT CBFA2T3 CBLN1 CBX7 CCDC177 CCDC28A CD7 CDH15 CDK15 CFAP44 CFAP69 CFAP77 CGNL1 CHGB CHRFAM7A CHST7 CIMAP1B CLEC18B CLIP3 CLMN CLSTN2 CMPK2 CNTN1 CNTNAP4 COL23A1 COL9A1 COQ8A CORIN COX4I2 CPED1 CPNE9 CRB2 CREB3L4 CREBRF CTSF DBH DCN DDC DEPTOR DGKG DGKI DIABLO DLG2 DMD DPYSL3 ECE2 ECEL1 EFNB2 EIF3C ELL3 ENPP2 EPAS1 ERO1B ESRP2 EVX2 EYA4 F3 FAIM2 FAM174B FAM216B FBN1 FBXL20 FBXL22 FBXO25 FBXO32 FGF1 FGF7 FLRT1 FOXI3 FOXO1 FOXO4 FOXR2 FRAT1 FRAT2 FREM1 FRMD4A FSIP1 FZD7 GALNT18 GBX2 GDF10 GFRA3 GLI2 GLP1R GNG3 GPER1 GPR146 GPR68 GPRC5C GRAMD1B GRM3 HBP1 HECA HIF3A HOGA1 HS3ST2 HSPA1L ICA1 IGFBP3 IGSF1 IL20RA INPP4B INSR IQSEC3 ITGB5 JAKMIP3 JMY KCNB1 KCND1 KCNH1 KIT KIZ KLHL24 KRT80 LAMA3 LINGO4 LMNTD2 LMO2 LMO4 LRP4 LRRN3 LTBP1 MAP2K6 MAP3K5 MEGF9 MEST MGAT4C MMP15 MSS51 MTURN MXD1 MYCL MYCN MYH15 MYORG MYOZ1 MYT1 N4BP2L1 NANOS1 NATD1 NCAM2 NCCRP1 NDRG1 NDRG2 NDRG4 NEDD9 NEURL1 NKX3-2 NLGN3 NT5C1A NTM NUAK1 OLFML1 OPCML OSBPL10 OTUD1 PBLD PBXIP1 PCDHGC4 PDCD4 PDE7B PDGFRA PDZD2 PDZRN3 PHACTR3 PINK1 PLA2G6 PLCL1 PLEKHM3 PNMT PNRC1 POU2F2 PPP1R16B PRICKLE1 PRLHR PRSS56 PVRIG PXDNL RAB27B RAB40B RASSF5 RBP3 RCBTB2 REM2 REPS2 RGS4 RGS8 RGS9BP RHD RHEBL1 RIPOR3 RPS6KA5 RXFP2 RYR3 SAMD11 SAMD15 SCML4 SCUBE1 SELENBP1 SEMA6A SEMA6C SEMA6D SERPINF1 SERPING1 SFRP1 SFRP5 SGSM1 SIX2 SLC12A6 SLC16A12 SLC18A1 SLC24A2 SLC25A34 SLC44A5 SLC45A2 SLC5A9 SLCO1A2 SLCO2B1 SMN1 SNAP25 SNED1 SORBS1 SPATA46 SPDYE5 SPOCK1 SSC4D STXBP5 SUPT20HL2 SV2C SYT2 SYT5 TAF4B TANC2 TCP11L2 TECTA TGFB3 TGM2 TLN2 TM7SF2 TMEM100 TMEM163 TMEM74B TMEM86A TMOD1 TNR TRIL TSHZ2 TSPAN18 UBALD1 UBALD2 UBE2QL1 UTRN VAT1L VSIR VSTM2L VWA5A VWA5B2 WDR45 WDR48 WNT6 XYLT1 YPEL2 YPEL3 YPEL4 ZBTB7C ZNF467 ZNF674 ZNF704 ZSWIM4

Column: ADVS-11-2305260-s004.xlsx-K_vs_C_DEG_up-Unnamed_3; ADVS-11-2305260-s004.xlsx-K_vs_C_DEG_up-Unnamed_7
Genes (197): AARS1 ABCC3 ACTA2 ADAM9 ADM2 ALDH1L2 ALDOA ANKAR AQP3 ARC ARHGAP9 ASNS ASS1 ATF3 ATF4 BCL3 BDKRB2 BEND6 BEST1 BHLHE40 BHLHE41 BSPRY C3orf52 CALCB CARD9 CARS1 CASS4 CASTOR1 CCN1 CD14 CD44 CDC20 CDC42EP1 CDH20 CDKN1A CDKN3 CEBPB CFAP92 CHAC1 CMTM8 COBLL1 CSRNP1 CTH CTSV CYP11A1 DDB2 DDIT3 DDIT4 DPT DRAM1 EDA2R EIF2S2 EIF4EBP1 EIF5A2 EPCAM EPHA2 EPRS1 ESRP1 EXOSC8 FAM156B FAM241A FAM24B FOSL1 FOSL2 FUT3 FUT9 GADD45A GCAT GCSAM GDF15 GNB1L GOT1 GPHRB GPNMB GPT2 GRB14 HAX1 HBEGF HES1 HLF HMCN2 HMX2 IARS1 IDNK IER3 IFRD1 IKBKG IL11 IL12A IL17RE IL3RA IMPDH2 INHBA INHBE INPP5D INSC ITGA4 JDP2 JUN KCNJ11 KCNJ3 KCNMB2 KIF1A LAMB3 LAMP3 LGALS9 LIF LOX LPAR3 LYPD1 MID1IP1 MTHFD1L MTHFD2 NABP1 NARS1 NDUFV2 NELL2 NIBAN1 NLRC5 NMU NOTCH1 NPAS3 NPY NQO1 NRP1 NUAK2 NXPH4 NYAP2 ODAM OR10AC1 OSBPL6 OSGIN1 PALMD PCK2 PHGDH PHLDA3 PI15 PIR PLEKHA7 PMAIP1 PRNP PRSS53 PSAT1 PSPH PTGFR PTGR1 PYCR1 PYGL RABEPK RAG2 RCN1 RGPD5 RGS10 RIMS3 RTN4R SCGN SEMA3D SERPINE1 SESN2 SHMT2 SLC12A3 SLC1A4 SLC1A5 SLC3A2 SLC48A1 SLC6A9 SLC7A1 SLC7A11 SLC7A5 SLITRK5 SNX31 SRPX STC2 TARS1 TBX4 TCERG1L TEF TIMM44 TMEM267 TMEM52 TNFRSF10B TNFRSF12A TRIB3 TSPAN19 TTLL2 UBE2S ULBP1 VEPH1 VIP VLDLR VSNL1 WARS1 WNT9A YARS1 ZNF474 ZNF695 ZNF726

Column: ADVS-11-2305260-s003.xlsx-ADAM10_5_UTR-CTRL_1-Unnamed_3
Genes (313): ABHD10 ACTB ACTN4 ADAM18 AFMID AHSG AK2 ALDOA ANP32A ANXA1 ANXA2 ANXA5 ARHGAP21 ARHGDIA ARHGEF17 ARID4A ATP5F1A ATP5F1B BCAT2 CA2 CBARP CBX3 CCT5 CEMIP CFL1 CHMP2B CKB CROCC CS CSDE1 CSF2RB CSTA CYCS DACT1 DCD DCTPP1 DDX1 DDX20 DDX3X DHX9 DSTN DZIP1L ECHS1 EEF1B2 EEF1D EEF1G EIF1AY EIF2S1 EIF3F EIF4H EIF5AL1 EIF6 EML6 EMSY ENO1 ERC1 EWSR1 FABP5 FANCE FASN FAU FEN1 FH FLNA FRY FUBP1 G3BP1 G3BP2 GAPDH GAR1 GARS1 GFAP GGT1 GLO1 GNAI1 GNL3 GOT2 GRPEL1 GSS H2AC25 H2BC18 H3C15 H4C8 HECW2 HNRNPA0 HNRNPA1 HNRNPA2B1 HNRNPA3 HNRNPAB HNRNPC HNRNPF HNRNPH3 HNRNPK HNRNPM HNRNPUL2 HPRT1 HRNR HS3ST6 HSD17B10 HSP90AA1 HSP90AB1 HSP90B1 HSPA1B HSPA4 HSPA5 HSPA8 HSPH1 IARS1 IGL ILF2 ILF3 IMPDH2 IPO5 ITGB3 JUP KANK2 KBTBD3 KCNH2 KLK13 KNL1 KPLCE KPNB1 LDHA LDHB LLGL1 LMNB1 LYZ MACROH2A1 MATR3 MBNL1 MCM10 MCM2 MDH1 MDH2 MLPH MNX1 MRPS23 MSH5 MTHFD1 MYL6 MYO18B NACA NAPA NCOA5 NHS NLN NME1 NONO PABPN1 PCBP2 PCNA PDCD6IP PDIA3 PFN1 PGK1 PHB1 PHF3 PHGDH PKM PLCB1 PLOD1 PLS3 POLR3G PPA1 PPIB PPP1CC PPP2CB PRDX2 PRDX6 PRMT1 PRPSAP1 PRPSAP2 PRSS3 PSMA2 PSMA3 PSMA4 PSMA5 PSMA7 PSMB4 PSMC1 PSMD11 PSMD6 PTEN PTMA PURB PYGM R3HCC1L RAN RBMX RCL1 RCN2 RHBDF2 RPA1 RPL11 RPL12 RPL13 RPL15 RPL17 RPL19 RPL22 RPL23 RPL23A RPL26 RPL27A RPL30 RPL31 RPL35 RPL36A RPL7 RPL9 RPLP2 RPS10 RPS11 RPS13 RPS14 RPS16 RPS18 RPS19 RPS2 RPS20 RPS23 RPS24 RPS25 RPS26 RPS3 RPS3A RPS4X RPS5 RPS6 RPS7 RPS8 RPS9 RPSA RUVBL1 RUVBL2 SACS SAFB2 SART3 SCLT1 SERPINB12 SET SF1 SF3B6 SGCD SH3GL3 SHMT2 SHROOM3 SLC22A7 SLC25A5 SLC30A3 SLC37A3 SMARCC2 SNRNP200 SNRNP70 SNRPA SNRPA1 SNRPD2 SNRPD3 SNRPN SPATA7 SRP14 SRPK2 SRSF1 SRSF10 SRSF2 SRSF3 SRSF4 SSB SSBP1 SSRP1 ST13 STIP1 SUB1 SUMO3 SURF6 SYDE2 SYNCRIP SYT14 TCIRG1 TCP1 TEX9 TFAM TMED2 TMPO TOP1 TPI1 TPM3 TPT1 TRIM28 TRIP13 TUBB TUBB4B TUFM TXN TYW2 U2AF2 UBA1 UBA2 UBC UCHL1 VAT1 VDAC2 VEPH1 WDR1 WDR48 XRCC5 YARS1 YBX1 YWHAB YWHAZ ZBTB49 ZC3HAV1 ZNF536

Column: ADVS-11-2305260-s003.xlsx-ADAM10_5_UTR-KEN1-Unnamed_3
Genes (223): ABCE1 ABHD10 ACTN2 ADSL AK2 ALB ALDH1B1 ALDH2 ALDOA ANP32B ARF1 ARG1 ARHGAP21 ARHGEF17 ATP5F1A ATP5F1B BCL2L14 BLTP3A CAMKK1 CATSPER2 CBX5 CCT2 CEMIP CIRBP CKB CLTC COLEC11 CORO2A CRACD CS CSF2RB CSNK2B CTPS1 CTSC CUL4A DACT1 DCD DCTPP1 DDX17 DDX3X DDX5 DENR DHX36 DHX9 DNAH2 DSP EEF1B2 EEF1D EEF1G EEF2 EIF1AX EIF2S1 EIF4A1 EIF4H EIF5A EML6 ENO1 ENO3 EPRS1 ETFA FANCE FASN FDPS FLNA FUBP1 FUS GAPDH GAR1 GARS1 GSS H1-3 H2AC25 H2BC21 H3-3B H4C8 HADHA HECW2 HNRNPA0 HNRNPA1 HNRNPA2B1 HNRNPC HNRNPDL HNRNPF HNRNPLL HNRNPM HNRNPR HPRT1 HRNR HS3ST6 HSD17B10 HSP90AA1 HSPA1B HSPA8 HSPD1 HSPE1 IGF2BP1 IMPDH2 ITGB3 KANK2 KIFC3 KLK13 LCP1 LDHA LDHB LMNB1 MACROH2A1 MAGT1 MBNL1 MDH1 MIEF1 MMP28 MNS1 MRPS23 MTHFD1 MYO18B MYOF NCOA5 NPM1 NSUN2 NUCLEOLIN PABPN1 PARP1 PCLO PCNA PDIA3 PFN1 PGK1 PHB1 PHGDH PKM PLOD1 PRDX3 PRPS2 PRSS3 PSMA2 PSMA6 PSMC2 PSMD12 PSMD6 PURB PYGL RACK1 RAN RAP1B RBM4B RBMX RCC2 RPA1 RPL12 RPL13 RPL15 RPL23A RPL24 RPL26 RPL3 RPL30 RPL35 RPL36 RPL36A RPL9 RPLP2 RPS10 RPS11 RPS13 RPS16 RPS18 RPS19 RPS2 RPS25 RPS3 RPS3A RPS6 RPS7 RUVBL1 RUVBL2 SCLT1 SF1 SF3A1 SHMT2 SHROOM3 SLC22A7 SLC25A5 SLC30A3 SMARCAD1 SNRNP70 SNRPD3 SNRPN SPATA7 SRP14 SRP9 SRSF1 SSB SSRP1 STAU1 SUPT16H SYNCRIP TALDO1 TARDBP TCIRG1 TCP1 TFAM TFG TPM3 TRIM28 TTLL12 TUBA1C TUFM TXN TYW2 UBA1 UBA52 UBN2 UQCRC2 UTRN VAT1 VEPH1 VIM WDR81 XRCC6 YBX1 YWHAZ ZNF26 ZNF688

Column: ADVS-11-2305260-s003.xlsx-pcDNA3_1-CTRL1-Unnamed_3; ADVS-11-2305260-s003.xlsx-CE-C-DNA-Unnamed_13
Genes (146): ADAM18 ADPGK ALB ALDH1L1 ANAPC2 ANXA2 APEH ATP5F1A AVPR1A BCS1L BDKRB1 BLTP3A C1orf174 C9 CCDC15 CCDC186 CCDC25 CSF2RB CTAGE1 DACT1 DCD DDX28 DDX5 DHX36 DHX9 DNAH12 DNAH14 DNAH5 DSG1 DSP DZIP1L EIF2S1 EIF3H EML6 ENO1 ETV3 FAU FLG FUS GAPDH GJA10 GLYR1 GPR101 GRSF1 H2AC6 H2BC5 H4C1 HNRNPA1 HNRNPA2B1 HNRNPA3 HNRNPAB HNRNPD HNRNPF HNRNPH1 HRNR HS3ST6 HSPA8 IFIT5 IGL ILF3 IMPA2 ITGB3 JAML JUP KANK2 KIFC3 KLK13 KPLCE LARP7 LGALS7 LSM4 MAST2 MCEMP1 MCM10 MICAL2 MYT1L NCOA5 NPM1 OGFOD1 PHF11 PHF20 POLR3A POLR3G PPP1R12B PRDX2 PURB R3HCC1L RHBDF1 RPL13 RPL22 RPL23A RPL24 RPL26L1 RPL35 RPL7 RPS11 RPS14 RPS15A RPS16 RPS18 RPS2 RPS25 RPS26 RPS3 RPS3A RPS4X RPS6 RPS7 RPS8 RPS9 S100A7 S100A8 SAXO5 SCLT1 SDHB SERPINB4 SH3GLB1 SHROOM3 SIX4 SLC30A3 SNTG1 SPATA7 SRPK1 SRPK2 SRSF1 SRSF5 SSB SUPT6H SYK SYNCRIP TCIRG1 TFAM TP53 TTN TUBB TYW2 UBAC2 UBC UTRN UTY VCL VEPH1 VIM VPS33A ZBTB49 ZSCAN5B

Column: ADVS-11-2305260-s003.xlsx-pcDNA3_1-KEN1-Unnamed_3; ADVS-11-2305260-s003.xlsx-CE-C-DNA-Unnamed_15
Genes (89): ACTB ADAM18 ALPK2 ATIC ATP5F1A AVPR1A BLTP3A BRPF1 C9 CD96 CEP350 CKB CLCN7 CSF2RB DACT1 DCD DDX5 DHX36 DHX9 DRG1 DSG1 EEF2 ENO1 ETV3 FANCE FLG GIPC2 GOLGA3 H2AX H2BC5 H4C1 HNRNPA1 HNRNPA2B1 HNRNPF HNRNPH1 HNRNPK HNRNPM HNRNPU HRNR HS3ST6 HSPA8 ILF3 JUP KANK2 KBTBD3 KIFC3 KLK13 LRTM3 LSM4 LUZP1 MAGI1 MFSD1 MTO1 NCOA5 NES NRG1 PA2G4 PHGDH PKHD1L1 PKM PKP1 PLEKHH1 POLR3A PRDX1 PRSS3 R3HCC1L RPL22 RPL31 RPS14 RPS25 RPS3A RPS4X RPS9 SCLT1 SEC23IP SLC30A3 SORBS2 SRSF8 SSB SUPT6H SYNCRIP SYT14 TMBIM1 TTLL5 ULK2 VEPH1 ZBTB49 ZNF26 ZNF688

Column: ADVS-11-2305260-s003.xlsx-ADAM10_5_UTR-CTRL2-Unnamed_3
Genes (241): A2ML1 ACTN3 ALB ALYREF ARG1 ARHGEF17 ATP5F1A ATP5F1B ATP8A1 AVPR1A BAZ2B BCS1L CACNA1F CASP14 CAT CATSPER2 CCT2 CDK13 CEMIP CHST9 CIRBP CKB CLTC CNBP CSDE1 CSF2RB CSTA CTSD DACT1 DCD DDB2 DDX28 DHX30 DHX36 DHX9 DLD DNAH12 DSC3 DSP ECT2 EIF1AY EIF2S1 EIF2S3 EIF5A EPRS1 ERC1 FABP5 FAM120C FANCE FANCI FAS FAU FEM1B FGF10 FLG2 FTSJ3 FXR1 G3BP1 GAD1 GAPDH GCN1 GFAP GFI1 GIPC2 GNAI2 GOT2 GUCY1A2 H1-10 H2AX H2BC14 H3-3B H4C11 HADHA HADHB HEPACAM HES2 HLA-A HNRNPA0 HNRNPA1 HNRNPA2B1 HNRNPAB HNRNPF HNRNPH1 HNRNPK HNRNPM HNRNPU HNRNPUL1 HNRNPUL2 HRNR HS3ST6 HSP90AB1 HSPD1 IGF2BP3 ILF2 IMPA2 INO80 ISLR2 JUP KANK2 KBTBD3 KLF9 KLK13 LANCL3 LCN1 LDHA LDHB MAGT1 MDK MFSD1 MLPH MRPS2 MRPS23 MRPS28 MRPS9 MSL3B MTERF1 MYH10 MYOM1 NSUN2 NUCLEOLIN NUMB PA2G4 PABPN1 PANK2 PATL2 PCNX2 PEX5 PFN1 PGAM1 PHAX PHB1 PHLPP1 PKM PLCB1 PLOD3 POLR3G POLRMT PPIA PRPF31 PRSS3 PTCHD3 PTGFR PURA PURB R3HCC1L RAN RBM4 RBMX RIOK2 RPL10 RPL11 RPL13 RPL17 RPL18A RPL23A RPL24 RPL26 RPL27 RPL27A RPL29 RPL3 RPL30 RPL31 RPL34 RPL35 RPL38 RPL4 RPL6 RPL7 RPL8 RPLP0 RPS11 RPS13 RPS15A RPS16 RPS17 RPS18 RPS2 RPS20 RPS23 RPS25 RPS26 RPS3 RPS3A RPS4X RPS6 RPS7 RPS8 RPS9 S100A8 S100A9 SART3 SCAF11 SCLT1 SETX SH3GLB1 SHMT2 SLC25A4 SLC30A3 SLC37A3 SMARCAD1 SMU1 SNRNP70 SNRPB SNRPC SNRPD3 SORCS3 SPATA7 SRFBP1 SRP14 SRPK1 SRPK2 SRSF1 SRSF2 SSB STK38 STRAP SURF6 SYNCRIP TBKBP1 TCF3 TELO2 TFAM TFB1M TLN2 TSPYL5 TTN TUBB8 TXN TYW2 UBA1 UBA52 USHBP1 VEPH1 YBX1 ZBTB49 ZC3HAV1 ZNF26 ZNF263 ZNF536 ZSCAN5B

Column: ADVS-11-2305260-s003.xlsx-ADAM10_5_UTR-KEN2-Unnamed_3
Genes (126): AGTPBP1 ALB AP3M2 ARHGEF17 ATP13A2 ATP5F1A C1orf35 CCT2 CCT4 CEMIP CFAP97D2 CKB CLTC CNBP CSF2RB CSTA CTSC DACT1 DCD DDX5 DHX36 DHX9 ECT2 EIF2S1 EML6 ENO1 ENO3 FAU FDPS FGD6 FLNB GABRG3 GAPDH GNAI3 GSS H4C1 HECW2 HLA-DPA1 HNRNPA2B1 HNRNPA3 HNRNPF HNRNPH1 HNRNPH2 HNRNPK HNRNPLL HRNR HS3ST6 HSPA8 IL3RA KANK2 KIFC3 KLK13 LDHAL6A LMO2 LXN MAGT1 MCM10 MYH9 MYOF NCOA5 NPM1 NRG1 NUCLEOLIN NUMA1 PA2G4 PABPN1 PACSIN2 PFN1 PGAM1 PGAP2 PHF3 PKM PRSS3 PURB R3HCC1L RPL13 RPL17-C18orf32 RPL19 RPL22 RPL23A RPL26 RPL27 RPL27A RPL31 RPL36 RPL36A-HNRNPH2 RPS11 RPS13 RPS14 RPS16 RPS18 RPS19 RPS2 RPS25 RPS3 RPS3A RPS4X RPS6 RPS7 RPS9 SASH3 SCLT1 SHMT2 SHROOM3 SLC22A7 SLC30A3 SLC37A3 SLC45A4 SMG1 SNRNP70 SORCS3 SPATA7 SRP14 SRPK1 SRPK2 TCIRG1 TFAM TNFRSF1B TTBK1 TUBA8 UBC UNC13B VEPH1 XPNPEP3 YBX1 ZNF536

Column: ADVS-11-2305260-s003.xlsx-pcDNA3_1-CTRL2-Unnamed_3; ADVS-11-2305260-s003.xlsx-CE-C-DNA-Unnamed_14
Genes (94): ACSL5 ADGRL2 ADPGK ALB ARHGEF17 BLTP3A BRPF1 CCDC82 CD300A CEP350 CSF2RB DACT1 DCD DDX11 DHX9 DSP DYNC1H1 EEF2 EML6 ENO1 ETV3 FAU FGF10 GALNT8 GAPDH H2BC4 H3-3B HNRNPA1 HNRNPH1 HNRNPH2 HNRNPU HPSE HRNR HS3ST6 HSPA9 IFIT5 INF2 INVS JUP KANK2 KBTBD3 KIFC3 KLK13 LDHA LDHB LMO2 MAGT1 MAP2K3 MCM10 MIF4GD NCOA5 NEK1 PFN1 PHB1 PLOD1 PNLIPRP2 PPIAL4C PRDX2 PRSS3 PTCRA PXDN RDH11 RESF1 RFPL4A RNF20 RPL27A RPLP0 RPS11 RPS18 RPS19 RPS3 RPS3A RPS4X RPS6 RPS7 RPS9 SLC30A3 SORCS3 SPATA7 SRSF8 SSB SURF6 SYT14 TBC1D13 TBL2 TFAM TFAP2D TTBK1 TTN UBB USP32 VEPH1 ZBTB49 ZNF26

Column: ADVS-11-2305260-s003.xlsx-pcDNA3_1-KEN2-Unnamed_3; ADVS-11-2305260-s003.xlsx-CE-C-DNA-Unnamed_16
Genes (151): A2M ACSL5 ACTA2 ADAM18 ANKRD18A ANXA2 APOA1 APOA2 APOA4 APOC3 APOH ARG1 ATP2B3 ATP5F1A AZGP1 BLTP3A C19orf53 C3 C4B CASP14 CHADL CHD8 CKB CLU COLEC11 CSF2RB DACT1 DCD DHX9 DNAH14 DNAH2 DNAH5 DRG1 DSC1 DSG1 DSP ECHDC1 EEF1A1 EML6 ENO1 ETV3 FANCE FAU FBXW5 FGA FGB GAPDH GAS2L2 GNAI2 GNE HADHA HAUS8 HECW2 HNRNPA1 HNRNPA2B1 HNRNPK HP HPX HRNR HSP90AB1 HSPA8 IFIT5 IGL ILF3 JCHAIN JUP KANK2 KIF18B KLK13 LDHB LGALS1 LMTK3 MAP4K1 MAP7 MAST2 MYH9 NCOA5 OGFR ORM1 PARD6G PKP1 POLR3G PPIA PPP1R12B PRDX1 PREX2 PRSS1 PRSS3 R3HCC1L RAB6A RGPD4 RPL11 RPL19 RPL23A RPL26 RPL27A RPL28 RPL31 RPL35 RPS11 RPS14 RPS16 RPS17 RPS18 RPS19 RPS2 RPS20 RPS25 RPS3 RPS3A RPS6 RPS7 RPS9 S100A8 SERPINA3 SERPINA4 SERPINB12 SIGLEC16 SRP14 SRP9 SRSF2 SSB STARD13 SYK SYNGR3 SYT14 TAF15 TCHHL1 TFAM TJP2 TMEM18 TMEM198 TMEM201 TMEM213 TNIP2 TPM4 TSPAN14 TTBK2 TTN TTR TUBA1C TXN UBB ULK2 UTRN VEPH1 ZBTB49 ZFR ZNF536 ZSCAN29 ZSCAN5B

Column: ADVS-11-2305260-s003.xlsx-CE-C-DNA-Unnamed_1
Genes (39): ADPGK ALB BLTP3A CSF2RB DACT1 DCD DHX9 DSP EML6 ETV3 FAU GAPDH HNRNPA1 HNRNPH1 HRNR HS3ST6 IFIT5 JUP KANK2 KIFC3 KLK13 MCM10 NCOA5 PRDX2 RPS11 RPS18 RPS3 RPS3A RPS4X RPS6 RPS7 RPS9 SLC30A3 SPATA7 SSB TFAM TTN VEPH1 ZBTB49

Column: ADVS-11-2305260-s003.xlsx-CE-C-DNA-Unnamed_2
Genes (62): ALB ARHGEF17 CCT2 CEMIP CKB CLTC CSF2RB CTSC DACT1 DCD DDX5 DHX36 DHX9 EIF2S1 EML6 ENO1 ENO3 FDPS GAPDH GSS HECW2 HNRNPA2B1 HRNR HS3ST6 KANK2 KIFC3 KLK13 MAGT1 MYOF NCOA5 NPM1 NUCLEOLIN PABPN1 PFN1 PRSS3 PURB RPL13 RPL23A RPL26 RPL36 RPS11 RPS13 RPS16 RPS18 RPS19 RPS2 RPS25 RPS3 RPS3A RPS6 RPS7 SCLT1 SHMT2 SHROOM3 SLC22A7 SLC30A3 SNRNP70 SRP14 TCIRG1 TFAM VEPH1 YBX1

Column: ADVS-11-2305260-s003.xlsx-CE-C-DNA-Unnamed_3
Genes (33): ADAM18 ATP5F1A BLTP3A CKB CSF2RB DACT1 DCD DHX9 DRG1 DSG1 ETV3 FANCE HNRNPA1 HNRNPA2B1 HRNR ILF3 JUP KANK2 KLK13 NCOA5 PKP1 PRDX1 PRSS3 RPL31 RPS14 RPS25 RPS3A RPS9 SSB SYT14 ULK2 VEPH1 ZBTB49

Column: ADVS-11-2305260-s003.xlsx-CE-C-DNA-Unnamed_4
Genes (71): ARHGEF17 ATP5F1A ATP5F1B CEMIP CSDE1 CSTA EIF1AY EIF2S1 ERC1 FABP5 FANCE G3BP1 GFAP GOT2 HNRNPA0 HNRNPA2B1 HNRNPAB HNRNPK HNRNPM HNRNPUL2 HSP90AB1 ILF2 KBTBD3 LDHB MLPH MRPS23 PABPN1 PFN1 PHB1 PLCB1 POLR3G PRSS3 PURB RAN RBMX RPL11 RPL13 RPL17 RPL23A RPL26 RPL27A RPL30 RPL31 RPL35 RPL7 RPS13 RPS16 RPS2 RPS20 RPS23 RPS25 RPS26 RPS8 SART3 SCLT1 SHMT2 SLC37A3 SNRNP70 SNRPD3 SRP14 SRPK2 SRSF1 SRSF2 SURF6 SYNCRIP TXN TYW2 UBA1 YBX1 ZC3HAV1 ZNF536

Column: ADVS-11-2305260-s003.xlsx-CE-C-DNA-Unnamed_5; ADVS-11-2305260-s003.xlsx-CE-C-DNA-Unnamed_8
Genes (48): ALB ARHGEF17 CCT2 CEMIP CLTC CTSC DDX5 DHX36 EIF2S1 EML6 ENO1 ENO3 FDPS GAPDH GSS HECW2 HS3ST6 KIFC3 MAGT1 MYOF NPM1 NUCLEOLIN PABPN1 PFN1 PURB RPL13 RPL23A RPL26 RPL36 RPS11 RPS13 RPS16 RPS18 RPS19 RPS2 RPS3 RPS6 RPS7 SCLT1 SHMT2 SHROOM3 SLC22A7 SLC30A3 SNRNP70 SRP14 TCIRG1 TFAM YBX1

Column: ADVS-11-2305260-s003.xlsx-CE-C-DNA-Unnamed_7
Genes (70): ARHGEF17 ATP5F1A ATP5F1B CEMIP CSDE1 CSTA EIF1AY EIF2S1 ERC1 FABP5 FANCE G3BP1 GFAP GOT2 HNRNPA0 HNRNPA2B1 HNRNPAB HNRNPK HNRNPM HNRNPUL2 HSP90AB1 ILF2 KBTBD3 LDHB MLPH MRPS23 PABPN1 PFN1 PHB1 PLCB1 POLR3G PRSS3 PURB RAN RBMX RPL11 RPL13 RPL17 RPL23A RPL26 RPL27A RPL30 RPL31 RPL35 RPL7 RPS13 RPS16 RPS2 RPS20 RPS23 RPS25 RPS26 RPS8 SART3 SCLT1 SLC37A3 SNRNP70 SNRPD3 SRP14 SRPK2 SRSF1 SRSF2 SURF6 SYNCRIP TXN TYW2 UBA1 YBX1 ZC3HAV1 ZNF536

Column: ADVS-11-2305260-s003.xlsx-CE-C-DNA-Unnamed_9
Genes (44): ATP5F1A ATP5F1B CEMIP CSDE1 CSTA EIF1AY ERC1 FABP5 FANCE G3BP1 GFAP GOT2 HNRNPA0 HNRNPK HNRNPM HNRNPUL2 HSP90AB1 ILF2 MLPH MRPS23 PABPN1 PLCB1 RAN RBMX RPL11 RPL17 RPL26 RPL30 RPL31 RPS13 RPS20 RPS23 SART3 SHMT2 SLC37A3 SNRNP70 SNRPD3 SRP14 SRSF2 TXN UBA1 YBX1 ZC3HAV1 ZNF536

Column: ADVS-11-2305260-s003.xlsx-CE-C-DNA-Unnamed_10
Genes (26): ALB ARHGEF17 CCT2 CEMIP CLTC CTSC EIF2S1 ENO3 FDPS GSS MAGT1 MYOF NPM1 NUCLEOLIN PABPN1 PFN1 PURB RPL13 RPL36 RPS13 SHMT2 SHROOM3 SLC22A7 SNRNP70 TCIRG1 YBX1

Column: ADVS-11-2305260-s002.xlsx-venn_GO_analysis_terms-Unnamed_16
Genes (101): ABTB1 ABTB3 ADARB2 ADM2 AFAP1L2 ALPK3 AQP3 ARC ASNS ASTN2 ATP9A BCL3 BDKRB2 BHLHE40 BMF BOC BRINP1 BSPRY CACNB2 CCDC177 CCDC28A CD44 CFAP77 CHRFAM7A CHST7 CLMN CREB3L4 DIABLO DPYSL3 EIF2S2 EIF3C FAM156B FAM174B FOSL1 FOSL2 FOXO4 GADD45A GDF15 GPHRB GRB14 HECA HIF3A HMX2 HS3ST2 IARS1 INHBA INHBE JUN KCND1 KCNH1 LIF MEST MID1IP1 NABP1 NANOS1 NATD1 NDRG1 NDRG2 NEDD9 NELL2 NLGN3 NOTCH1 NXPH4 OSBPL6 OSGIN1 PLEKHM3 PNMT PPP1R16B PRICKLE1 PSAT1 PSPH PXDNL PYGL RAB40B RHEBL1 RTN4R SEMA6A SLC1A4 SLC1A5 SLC6A9 SLCO1A2 STC2 SV2C SYT2 TAF4B TARS1 TEF TMEM74B TMEM86A TNFRSF10B UBALD1 UBE2S VEPH1 VLDLR WARS1 WDR45 WNT6 YPEL3 ZBTB7C ZNF674 ZSWIM4
